Paper: PMC3894843
Gene lists read by software from the paper's tables and supplementary files (Rummagene). Names were converted to human gene symbols, whatever the organism studied; row order is not kept.

Column: mjhid-6-1-e2014003.nxml--DASATINIB
Caption: Targets inhibited by imatinib, nilotinib, dasatinib, bosutinib, ponatinibABLBCR-ABLc-KITFLT3FGFRRETPDGFRVEGFRSRC
Genes (23): SLK EGFR FGR DDR2 TEC SRC BTK FRK BRAF LYN PDGFRB CSK LCK DDR1 ABL1 HCK TXK BLK ZHX2 MAP3K20 TNK2 BMX FYN

Column: mjhid-6-1-e2014003.nxml--BOSUTINIB
Caption: Targets inhibited by imatinib, nilotinib, dasatinib, bosutinib, ponatinibABLBCR-ABLc-KITFLT3FGFRRETPDGFRVEGFRSRC
Genes (8): LYN CSK SRC SYK RET ALK FGR ABL1

Column: mjhid-6-1-e2014003.nxml--PONATINIB
Caption: Targets inhibited by imatinib, nilotinib, dasatinib, bosutinib, ponatinibABLBCR-ABLc-KITFLT3FGFRRETPDGFRVEGFRSRC
Genes (6): KDR PDGFRB ABL1 RET SRC FLT3
